Paper: PMC7052815
Gene lists read by software from the paper's tables and supplementary files (Rummagene). Names were converted to human gene symbols, whatever the organism studied; row order is not kept.

Column: fphar-11-00072.nxml--Genes
Caption: described to date, albeit the two most common types are the CPVT-1 and CPVT-2 (**Table 1**)  Ca2+ handling genes associated with inherited arrhythmogenic syndromesRYR2CASQ2CALM1TRDNANK2CACNA1CCALM2CALM3CACNB2CACNA2D1TRMP4
Genes (10): ANK2 RYR2 CALM2 CACNB2 CACNA2D1 CALM1 TRDN CALM3 CACNA1C CASQ2
